Paper: PMC6893171
Gene lists read by software from the paper's tables and supplementary files (Rummagene). Names were converted to human gene symbols, whatever the organism studied; row order is not kept.

Column: bsr-39-bsr20192144.nxml--Gene_symbol
Caption: gene expression of all the genes in the samples to be tested was calculated (**Table 7**)  The expression quantity and annotation summary of all genes (only show the expression of the first sample of the first ten lines)GTSE1TTC38CDPF1PPARATRMUFBLN1FAM118AKIAA0930NUP50PHF21B
Genes (7): GATA6, ACTB, CCL2, ANKRD1, JUNB, FOS, IL6

Column: bsr-39-bsr20192144.nxml--Symbol
Genes (10): NUP50, GTSE1, CDPF1, KIAA0930, PPARA, FBLN1, SIRAL2, TTC38, TRMU, PHF21B
